Paper: PMC11583387
Gene lists read by software from the paper's tables and supplementary files (Rummagene). Names were converted to human gene symbols, whatever the organism studied; row order is not kept.

Column: 12864_2024_Article_11052.nxml-Table_1-Gene_End
Genes (10): ADSS2, BDKRB2, COL4A4, GABRA2, LDLRAD3, MALT1, NR5A2, PKN2, RABIF, RBFOX2
